Paper: PMC13693121
Gene lists read by software from the paper's tables and supplementary files (Rummagene). Names were converted to human gene symbols, whatever the organism studied; row order is not kept.

Column: 12885_2026_17186_MOESM1_ESM.pdf-1-Cytokine
Genes (6): CXCL8, IL2, TNF, VEGFA, CCL2, CCL4
